Gene lists read by software from the paper's tables and supplementary files (Rummagene). Names were converted to human gene symbols, whatever the organism studied; row order is not kept.

Genes (21): CCDC89, CDKN2A, CDKN2B, DMRTA1, ELAVL2, HNRNPA1, IFNA14, IFNA17, IFNA2, IFNA21, IFNA4, IFNA6, IFNA8, IFNB1, IFNW1, IFT74, LINGO2, LRRC19, MTAP, PLAA, TEK
Column: supp_dsu029_dsu029supp.pdf-3-Unnamed_5
Caption: Supplementary Data

Genes (5): CCSER1, CNTNAP2, FOCAD, MLLT3, PRKG1
Column: supp_dsu029_dsu029supp.pdf-4-KIAA1797
Caption: Supplementary Data

Paper: PMC4263300
